Paper: PMC12242830
Gene lists read by software from the paper's tables and supplementary files (Rummagene). Names were converted to human gene symbols, whatever the organism studied; row order is not kept.

Column: NIHMS2092213-supplement-Data_File_1.xlsx-Figure3C-features_plot; NIHMS2092213-supplement-Data_File_1.xlsx-FigureS4C-SYMBOL
Genes (26): IRF8 MKI67 THBD FOXP3 CD19 CTLA4 FCGR3A RORA TCF7 CD3G CD14 CD1C TCF4 CD27 CCR7 GATA3 KLRB1 CD4 NCAM1 IRF4 CD8A CCR6 JCHAIN CXCR3 CCR4 LYAR

Column: NIHMS2092213-supplement-Data_File_1.xlsx-Figure3E-Cytokine
Genes (20): IL25 TSLP IL3 IL2 CD40LG IL24 OSM IL20 IL27 IL33 IL18 IL6 TNFSF15 IL15 IL4 IL17F IL10 TPO IL17B IL7

Column: NIHMS2092213-supplement-Data_File_1.xlsx-Figure3H-SYMBOL
Genes (12): SNX10 VIM FCGR2A PFKP EIF4A1 NAMPT CSTB HLA-E SOD2 GBP2 GCH1 PNP

Column: NIHMS2092213-supplement-Data_File_1.xlsx-FigureS5G-Gene
Genes (109): ASCC3 LACTB2 PDCD10 PDILT PFKL EHHADH CD4 GAD2 CIMAP1D PLK1 IFNA14 ODF2 EEIG1 BPHL TOR1AIP2 PALS1 HCFC1R1 CRYGD DGKA CRYGS SLC7A1 MAPKAPK3 IFNW1 NMRK2 BCL7B VPS4B XG IFNA4 VASH2 AMOTL2 ARRDC1 SLITRK1 PRH2 DEFB4A TTC1 SELPLG HFE DNAJC12 EXOSC7 OPCML IFNA8 STK40 TPH1 TARBP2 RASSF3 VAMP5 DDC ZAP70 CSNK1D CACNB1 SH3GLB1 IL22 LMNA IFNA6 EXOSC5 SPZ1 SLA2 PIR GLT8D2 BIRC3 LAPTM4A COL14A1 PPA2 AATF MAGEB2 MARK1 MAP3K7 COX5B HINT3 HPD FAM120B MAPK8 EPHB4 ANKHD1 RPS17 RUNX1T1 EGLN3 TGM4 DNAJB12 MBD3L1 PAK5 TMPRSS11D IFNA13 IFNA5 MAG ACTL7A RHPN1 FBXW4 DYRK1B IFNA21 CXXC4 RBM17 PGAP2 LCN2 NME1 IFNA16 IFNA17 CBX3 AURKA HLA-B GNAQ KLF3 KIAA0513 RFX3 ASAH1 PDGFB KRTAP13-3 IFNA2 SIN3A

Column: NIHMS2092213-supplement-Data_File_1.xlsx-FigureS11F-SYMBOL
Genes (6): IFNG IL4 IL2 IL17A TNF IL13

Column: NIHMS2092213-supplement-Data_File_1.xlsx-FigureS14D-SYMBOL
Genes (29): HCST ITGA4 B2M SELPLG CD226 CD2 GLG1 CD3E CD28 HLA-F CD3D CLEC2D ITGA6 CD81 HLA-DRA JAML CD40LG SELL CD3G PTPRC ITGB2 CD8B ITGB1 CD4 ICAM2 ICAM3 VCAN ITGB7 CD96

Column: NIHMS2092213-supplement-Data_File_1.xlsx-FigureS15D-Analyte
Genes (8): IL2 IL9 IL17A IL5 IL13 TNF IL22 IL4
